Paper: PMC11275557
Source: Rummagene, which extracts columns of genes from supplementary tables. Genes are given as human symbols even where the study used another organism, and not in the table's order.

Column: v1.xml-Table_3-Alteration
Genes (9): ATM, RAD51, BRCA1, FANCA, CDK12, CHEK2, RAD54L, PALB2, BRCA2
